Paper: PMC4582987
Gene lists read by software from the paper's tables and supplementary files (Rummagene). Names were converted to human gene symbols, whatever the organism studied; row order is not kept.

Column: cas0106-1182-sd4.xlsx-Sheet1-Supplementary_Table_A_list_of_primer_sequence
Caption: Table S1. A list of primer sequences
Genes (11): FABP4, GAPDH, GATA4, HNF4A, KLF4, MAP2, MET, NANOG, SOX2, TBXT, TUBB3
